Paper: PMC10990924
Gene lists read by software from the paper's tables and supplementary files (Rummagene). Names were converted to human gene symbols, whatever the organism studied; row order is not kept.

Column: 41586_2024_7185_MOESM7_ESM.xls-iMG44_LDPosvNeg-GeneID
Genes (399): ABCG1, ACCS, ACE, ACOX1, ACP1, ACP6, ACVR1, ACYP2, ADK, ADRA1B, ADRB1, ADSS1, AGTR1, AK4, AKAP10, AKAP6, AKAP7, AKAP8, AKAP8L, AKT1, ALAS2, ALDH1A2, ALDH1L1, ALDH3A2, ALDH4A1, ALDH5A1, ALOX5, ALPI, APOE, ARF1, ARSA, ATP2C1, AURKC, B4GALT2, BAG1, BDKRB2, BMPR1B, BPI, BRAF, C1QC, CA12, CA4, CA5B, CA6, CACNA1D, CACNA2D1, CACNB1, CACNB2, CACNB3, CACNG1, CALY, CAMK1G, CAMK2N1, CAMK4, CAMKK2, CAMKV, CAMLG, CD1D, CD33, CD3E, CD80, CD86, CDC25A, CDC42BPA, CDC42BPB, CDC42BPG, CDK15, CDK16, CDK18, CDKL4, CDKN1B, CDKN2D, CELA2A, CGA, CHRM2, CHRND, CKS2, CLEC3B, CLK3, COL2A1, COQ8A, CPS1, CRAT, CRH, CROT, CRYZ, CSNK1A1, CSNK2A2, CSNK2B, CTDP1, CTDSP1, CTLA4, CTSG, CTSK, CYB5A, CYB5B, CYC1, DAO, DARS1, DBI, DCK, DCLK1, DDR1, DGKD, DGKH, DGUOK, DHRS4L2, DOK1, DPP4, DRD3, DRD4, DRD5, DUSP10, DUSP18, DUSP2, DUSP3, EEF2K, EFNB2, EIF2AK1, EIF2AK2, ELP1, EN2, ENOPH1, EPHA3, EPHX2, EPOR, EPS8L1, ESD, FAH, FASTK, FBP1, FER, FGFR3, FN3K, FXYD2, G6PC2, GABBR2, GABRA2, GABRA5, GABRB1, GAD1, GCDH, GCGR, GCH1, GIT1, GIT2, GK, GLDC, GLRA1, GLRA2, GLS, GLS2, GNAT1, GPX2, GRIA3, GRIK2, GRIK3, GRIN1, GRIN3A, GRK3, GSTA3, GSTO2, GUCY2D, H6PD, HACD1, HIBCH, HK3, HPGDS, HRH4, HS3ST3A1, HSPG2, HTR2C, IBTK, IDH3A, IL11RA, INPP4B, INPP5B, INPP5E, INS, INSRR, IP6K1, IRAK1, ISG20, ITGA4, KALRN, KCNA1, KCND3, KCNH2, KCNJ1, KCNJ11, KCNJ3, KCNJ6, KCNK1, KCNK3, KCNMB2, KCNMB4, KCNN1, KCNQ3, KHK, KIF3B, KIF5B, KRT8, KSR1, KYAT1, LDHAL6A, LDHC, LGALS2, LMTK1, LMTK2, LRRK1, LTC4S, LTF, MADD, MAP2K4, MAP3K10, MAP3K12, MAP3K5, MAPK15, MAPK3, MAPK8IP1, MAPKAPK3, MARK2, MAST2, MAT1A, MBL2, MC2R, MED1, MGST3, MINK1, MINPP1, MLKL, MMP21, MMP26, MMP27, MMP7, MMP8, MS4A2, MST1R, MTMR2, MTMR3, MUC2, MYL12A, NEK1, NEK10, NEK11, NGB, NID1, NME3, NME7, NMT1, NPR2, NPR3, NPSR1, NR1I2, OPLAH, PADI3, PAK3, PANK3, PBK, PDE1B, PDE4C, PDE6G, PDE6H, PDE7A, PDHA2, PDXDC1, PDXP, PGLYRP3, PHGDH, PHOSPHO1, PI4K2B, PI4KB, PIK3CA, PIK3R1, PIP4K2C, PIPOX, PLIN3, PLPBP, PLPP1, PPA1, PPEF2, PPIB, PPIC, PPIF, PPM1F, PPM1M, PPP1R14A, PPP1R15B, PPP1R1A, PPP1R3F, PPP1R9A, PPP2R2B, PPP2R2D, PPP2R3A, PPP2R3B, PPP2R5A, PPP4R1, PRDX2, PRKACA, PRKAR2A, PRKCD, PRKCG, PRKCQ, PRNP, PROS1, PRSS8, PSPH, PTDSS2, PTGER1, PTK6, PTPDC1, PTPN22, PTPN7, PTPRC, PTPRG, PTPRJ, PURA, RBKS, RBP1, REG1A, RIDA, RIOK3, RNASE3, ROCK2, ROR2, RPS6KA3, RPS6KB2, RXRA, RXRG, S100A1, S100A12, SCN10A, SCN1A, SCN3A, SCN5A, SCYL2, SFTPA1, SGK1, SGK2, SHARPIN, SI, SIGLEC1, SIK1, SIK2, SIRPA, SIRPD, SLC12A6, SLC12A7, SLC13A2, SLC19A2, SLC22A4, SLC22A6, SLC25A15, SLC25A2, SLC25A22, SLC25A29, SLC25A4, SLC3A1, SLC6A5, SLC6A7, SLC7A8, SMPD4, SNAP25, SPHKAP, SRPK2, ST14, STK10, STK11IP, STK24, STK32B, STRADB, SUCLG2, SULT1A1, SYTL4, TESK1, TEX14, TLK2, TLR8, TNK2, TNNC2, TNNI3K, TNS2, TRDMT1, TRIM28, TRPM8, TSSK2, TSSK6, TST, TUBA3C, TXNDC12, TYRO3, UBC, UCK2, UHMK1, ULK4, VKORC1L1, VWF, WDSUB1, WHR1

Column: 41586_2024_7185_MOESM7_ESM.xls-iMG44_LDPosvNeg-Symbol
Genes (405): ABCG1, ACCS, ACE, ACOX1, ACP1, ACP6, ACVR1, ACYP2, ADK, ADRA1B, ADRA2B, ADRB1, ADSS1, AGTR1, AK4, AKAP10, AKAP6, AKAP7, AKAP8, AKAP8L, AKT1, ALAS2, ALDH1A2, ALDH1L1, ALDH3A2, ALDH4A1, ALDH5A1, ALOX5, ALPI, APOE, ARF1, ARSA, ATP2C1, AURKC, B4GALT2, BAG1, BDKRB2, BMPR1B, BPI, BRAF, C1QC, CA12, CA4, CA5B, CA6, CACNA1D, CACNA2D1, CACNB1, CACNB2, CACNB3, CACNG1, CALY, CAMK1G, CAMK2N1, CAMK4, CAMKK2, CAMKV, CAMLG, CD1D, CD33, CD3E, CD80, CD86, CDC25A, CDC42BPA, CDC42BPB, CDC42BPG, CDK15, CDK16, CDK18, CDKL4, CDKN1B, CDKN2D, CELA2A, CGA, CHRM2, CHRND, CKS2, CLEC3B, CLK3, COL2A1, COQ8A, CPS1, CRAT, CRH, CROT, CRYZ, CSNK1A1, CSNK2A2, CSNK2B, CTDP1, CTDSP1, CTLA4, CTSG, CTSK, CYB5A, CYB5B, CYC1, DAO, DARS1, DBI, DCK, DCLK1, DDR1, DGKD, DGKH, DGUOK, DHRS4L2, DOK1, DPP4, DRD3, DRD4, DRD5, DUSP10, DUSP18, DUSP2, DUSP3, EEF2K, EFNB2, EIF2AK1, EIF2AK2, ELP1, EN2, ENOPH1, EPHA3, EPHX2, EPOR, EPS8L1, ESD, FAH, FASTK, FBP1, FER, FGFR3, FN3K, FXYD2, G6PC2, GABBR2, GABRA2, GABRA5, GABRB1, GAD1, GCDH, GCGR, GCH1, GIT1, GIT2, GK, GLDC, GLRA1, GLRA2, GLS, GLS2, GNAT1, GPX2, GRIA3, GRIK2, GRIK3, GRIN1, GRIN3A, GRK3, GSTA3, GSTO2, GUCY2D, H6PD, HACD1, HIBCH, HK3, HPGDS, HRH4, HS3ST3A1, HSPG2, HTR2C, IBTK, IDH3A, IL11RA, INPP4B, INPP5B, INPP5E, INS, INSRR, IP6K1, IRAK1, ISG20, ITGA4, KALRN, KCNA1, KCND3, KCNH2, KCNJ1, KCNJ11, KCNJ3, KCNJ6, KCNK1, KCNK3, KCNMB2, KCNMB4, KCNN1, KCNQ3, KHK, KIF3B, KIF5B, KRT8, KSR1, KYAT1, LDHAL6A, LDHC, LGALS2, LMTK1, LMTK2, LRRK1, LTC4S, LTF, MADD, MAP2K4, MAP3K10, MAP3K12, MAP3K5, MAPK15, MAPK3, MAPK8IP1, MAPKAPK3, MARK2, MAST2, MAT1A, MBL2, MC2R, MED1, MGST3, MINK1, MINPP1, MLKL, MMP21, MMP26, MMP27, MMP7, MMP8, MS4A2, MST1R, MTMR2, MTMR3, MUC2, MYL12A, NDUFA7, NEK1, NEK10, NEK11, NGB, NID1, NME3, NME7, NMT1, NPR2, NPR3, NPSR1, NR1I2, OPLAH, PADI3, PAK3, PANK3, PBK, PDE1B, PDE4C, PDE6G, PDE6H, PDE7A, PDHA2, PDXDC1, PDXP, PGLYRP3, PHGDH, PHOSPHO1, PI4K2A, PI4K2B, PI4KB, PIK3CA, PIK3R1, PIP4K2B, PIP4K2C, PIPOX, PLIN3, PLPBP, PLPP1, PPA1, PPEF2, PPIB, PPIC, PPIF, PPM1F, PPM1M, PPP1R14A, PPP1R15B, PPP1R1A, PPP1R3F, PPP1R9A, PPP2R2B, PPP2R2D, PPP2R3A, PPP2R3B, PPP2R5A, PPP4R1, PRDX2, PRKACA, PRKAR2A, PRKCD, PRKCG, PRKCQ, PRNP, PROS1, PRSS8, PSPH, PTDSS2, PTGER1, PTK6, PTPDC1, PTPN20, PTPN22, PTPN7, PTPRC, PTPRG, PTPRJ, PURA, RBKS, RBP1, RBP3, REG1A, RIDA, RIOK3, RNASE3, ROCK2, ROR2, RPS6KA3, RPS6KB2, RXRA, RXRG, S100A1, S100A12, SCN10A, SCN1A, SCN3A, SCN5A, SCYL2, SFTPA1, SGK1, SGK2, SHARPIN, SI, SIGLEC1, SIK1, SIK2, SIRPA, SIRPD, SLC12A6, SLC12A7, SLC13A2, SLC19A2, SLC22A4, SLC22A6, SLC25A15, SLC25A2, SLC25A22, SLC25A29, SLC25A4, SLC3A1, SLC6A5, SLC6A7, SLC7A8, SMPD4, SNAP25, SPHKAP, SRPK2, ST14, STK10, STK11IP, STK24, STK32B, STRADB, SUCLG2, SULT1A1, SYTL4, TESK1, TEX14, TLK2, TLR8, TNK2, TNNC2, TNNI3K, TNS2, TRDMT1, TRIM28, TRPM8, TSSK2, TSSK6, TST, TUBA3C, TXNDC12, TYRO3, UBC, UCK2, UHMK1, ULK4, VKORC1L1, VWF, WDSUB1, WHR1
